Source: Rummagene, which extracts columns of genes from supplementary tables. Genes are given as human symbols even where the study used another organism, and not in the table's order.

Genes (118): ADAM23 ADAM9 AKR1A1 ALDH9A1 APLP2 APP ATF4 BCL2 BEX2 C1QTNF4 CAPN5 CCNA1 CCT3 CCT6A CISD1 CKAP5 CLDN7 CLIC1 CNOT4 CNPY2 COBLL1 CRIPTO CYRIB DNAJA1 DUSP1 EGR3 EMP3 ENPEP EPHA5 EXOSC8 F12 FAM3C FCGRT FOLR1 GADD45G GAN GATA2 GCA GFRA1 GLRX GNG12 HOXD4 HPGD HTRA2 IGFBP2 ILF3 IRF7 ISG20 JADE1 KCND3 LAMP1 LDHB LIMA1 LRP1 MARCO MLH1 MLLT11 MT-ND2 NCOR2 NDUFB10 NFE2L2 NOP56 NR3C1 OSTF1 P2RY14 PBK PHB1 PHLDB1 PITX2 PLG PLXNA2 PPP1CA PSMA7 PSMB4 PUF60 RAE1 RAN RDH11 REXO2 RHOB RPL5 RPS17 RPS8 SAT1 SDHAF3 SELENOT SF3B1 SGCG SHC1 SLC1A5 SLC6A8 SLC7A2 SLCO3A1 SPRED2 SPRR2A ST14 ST6GAL1 STK36 SULT2B1 SWI5 TBCA TFEB THBD TIPIN TLK1 TMEM14C TMEM176B TMEM238 TNR TRIM29 TSC22D1 TTPA TUBB6 UBA1 UBC ULK1 UQCRC2 WIZ
Column: pnas.2322203121.sd15.xlsx-Sheet1-Unnamed_158

Genes (117): ACAA2 ACADM ACVR2A ADAMDEC1 ANP32E AQP3 ARPC2 ATP5F1B ATP5PO ATP6V0B B4GALT5 BCAT2 CAPN9 CCK CD14 CDH1 CFL1 CHCHD10 CRIP2 CSF1R CTSB DBT DPY30 EHD1 ELMO2 EMB ENO2 EPHB1 EXOSC9 F13A1 FN1 FSCN1 FTL GATA3 GCLC GFRA2 GLRX5 GNAS GRHL2 H3-3B HDAC3 HES6 HIGD1A HOXD8 ING1 INSL3 ITGB3 KCNH1 LAMTOR4 LGALS3 MAGED2 MAPK8IP1 MDH1 MED10 MED28 MRPS30 NDUFA12 NDUFA6 NDUFB5 NFIC NPTN NUP107 NUP88 ORC5 OSTF1 PAK2 PAM PDHA1 PGRMC1 PIGR PKP2 PLCG1 POLR2J PPIB PRDX3 PRDX5 PSMB5 PSMC1 PSMD6 PSPH PTPN18 PYCARD RAMP1 REEP1 REEP2 RGS2 RHOA RHOD RPS18 S100A1 SAXO1 SDHA SELL SLC14A1 SLIT1 SMARCD3 SOD1 ST6GALNAC6 STAT3 STRN4 SYF2 TALDO1 TAOK2 TBCB TCEAL9 TEAD4 THSD4 TLR6 TMC1 TMEM106A TMEM208 TNXB TRIM11 TSC22D1 TXNIP UNC13B UPF2
Column: pnas.2322203121.sd15.xlsx-Sheet1-Unnamed_159

Genes (113): ABCB6 ACTB ADAMTS1 ADGRE2 AKR1A1 ASNS ATP1B1 ATP5MF ATXN10 AVPR1A CCNK CD81 CDC34 CDC6 CFAP126 CLCF1 COX6C CSRNP2 CTSH CUL3 CXCR3 DBI DKC1 ECHS1 EIF2AK2 EIF4A2 EIF5A EPHB3 F13B FN1 FTH1 G3BP1 GAPDH GATA4 GCNT2 GFUS GHITM GHR GLUL GNAI1 HAT1 HOXD9 IDH1 IER2 IFI27 INPP4A INPP5F KCNH2 KCNK2 KRTCAP3 LAMC2 MMP14 MRPS18B MVK MYL9 NCOA3 NDUFC2 NDUFS4 NDUFV2 NKTR OAZ1 ORC2 PAICS PAPOLA PDLIM4 POU2F1 PROC PRR15L PRSS3 PSMB6 PSMD6 PSME2 PTCD3 PTMS PTOV1 RAMP2 RGCC RPL34 RPL6 RPL9 RPS6 SAP30 SAT1 SCG3 SCMH1 SDCBP SDF4 SERINC3 SERPINC1 SLIT2 STMN2 STS SUSD4 SYN2 TBCD TCEA1 TCF7L1 TERF1 TGFBI TMED9 TMEM176A TMEM40 TNFRSF21 TPD52 TPM4 TRIM58 TSKU TUBA1C UQCRH VAMP8 VWA5A WNT1 ZDHHC13
Column: pnas.2322203121.sd15.xlsx-Sheet1-Unnamed_160

Genes (113): ADAMTS10 AFG2A ALDOA ANXA2 ARPP19 ATP6AP2 ATP6V1E1 BCL3 BDH2 C1QBP CALD1 CAPZB CD151 CDC20 CDCP1 CERCAM CIB1 COL4A2 COL6A1 COX20 COX7B CREM CTHRC1 CTSZ CUL2 CYCS DCN ENAH EPRS1 ERBB4 F2 FBLN5 FCF1 GATA5 GHSR GSTM2 GSTT2 H1-0 HINT3 HOXD11 IAH1 ID2 IL1RAPL1 ITGB1 IVNS1ABP KATNA1 KCNMA1 LAPTM4A LARGE1 LDHB LMO2 LTA4H LYPLA2 LYSET M6PR MAN1A1 MAP2K3 MARCKSL1 MDH2 MT-CO1 MT-ND1 MT-ND4 NFE2L2 NMB NONO NOP53 NUCLEOLIN PA2G4 PCBP1 PCK2 PHLDB1 PLIN3 POU5F1 PPIB PPIF PRKCB PROS1 PSMB7 PSMB8 PSMD7 RCN2 RHBDF2 RHOA ROS1 RPL24 RPL27A RPL28 RPL36A RPLP2 RRBP1 SCCPDH SCUBE1 SH2B1 SLC16A3 SSB SYT17 SYT3 TBC1D17 TEKT2 TFAM TGFB2 TIPIN TMC4 TMED10 TMEM121 TMEM53 TNFRSF8 TP53 TSPEAR UBE2B UFC1 URM1 WNT10B
Column: pnas.2322203121.sd15.xlsx-Sheet1-Unnamed_161

Genes (115): ACTR3 ADAMTS12 AIF1 ALDH2 ANXA2 ATP1B1 ATP2C1 BRI3 CAVIN3 CCT8 CENPA CKS1B CNPY2 COX17 CS CSRP1 CUL1 CXCL9 DHRS11 DHRS3 DOCK2 ECM2 EIF3K ENG ENPP2 ERP29 ESAM F13A1 F2R FGF9 FMC1 FOSB FSTL1 GADD45G GATA6 GJB2 GMPPA HEXA HIKESHI HMOX1 HNRNPD HOXD12 HSPD1 IER2 IFI35 IGFBP1 IL6 JARID2 JUNB KCNQ3 KPNA2 LAMTOR4 LXN MAP2K3 MBNL2 MYBPC3 NAA38 NDUFA2 NDUFS3 NNMT NRTN NUDT15 OAT OSGIN1 PARK7 PCBP1 PCM1 PCOLCE PDZK1IP1 PFKM PHYHIPL PICALM PMM2 PNRC1 PPIB PPM1B PRKCG PRMT1 PSMB8 PSMD12 PSPH PTAFR PTCH1 PTMA RASGRP2 RORA RPL10 RPL22 RPN1 RPS25 SDHC SH3BGRL3 SHISA9 SIAH2 SLC25A12 SLC2A8 SMPX SOD1 SPACA9 SPARCL1 STAB1 SYT8 SYT9 TALDO1 TCF3 TCF7L1 TFRC TIA1 TMEM50A TMEM97 TNNI3 TSPAN7 UCHL3 USH2A WNT7A
Column: pnas.2322203121.sd15.xlsx-Sheet1-Unnamed_162

Genes (114): AADAC ADAMTS13 ALOX5AP ANXA5 BPNT1 BST2 CALM2 CAPZB CCND1 CDC42 CIDEB CLIC1 COCH COPZ2 COX7C CPE CRLF1 CTTN CYBA ENPP2 ESPN F2RL1 FDFT1 FICD GAMT GDE1 GGCX GLMP GNAI2 GPC3 GZMA HNRNPA1 HOXD13 HPCAL1 HSP90AB1 HSPB8 ID3 IKBKG IQGAP1 ITGA7 ITIH4 JUN LAD1 LGALS3 LSM2 LYPD3 MFGE8 MT-ND1 MT-ND5 MYL11 NCOA4 NDP NDUFA1 NDUFB6 NFKBIA NPAT NR4A1 NRP1 PCLAF PCMT1 PCSK1 PECR PER1 PFDN5 PHLDA3 PIK3R5 PLAC8 PLAUR PLXNB1 POLA2 POLR2I PPA1 PPP1R2 PSMA5 PSMB9 PSME2 PTPN6 PTX3 RPL19 RPL29 RPL37A RPS25 RPS9 S100A1 SEC62 SERF1A SIAH3 SLC25A5 SMDT1 SOX4 SSB ST6GALNAC3 STEAP1 SUCLG1 SYTL2 TACSTD2 TCF3 TGFA TIMM50 TMPO TMPRSS4 TNS2 TRAPPC5 TRIM63 TSC22D1 TUBA1B UBE2C UNC13D USP16 USP44 VAMP8 VIT WSCD1 YWHAB
Column: pnas.2322203121.sd15.xlsx-Sheet1-Unnamed_163

Genes (113): ABRACL ADAMTS14 AIFM1 ALDH2 ANG ANXA4 AREG ASB2 ASF1A ATP6V0D1 AVPI1 BOLA2 BTG2 CAPG CAPZB CD82 CHKA CIRBP COL6A2 COX6C CSF1 CYBB DDX39A DSC3 DUT DYNLRB1 ECHS1 EGR1 EHD2 EIF3D EIF4A1 EPHA2 ERBB2 ESX1 F2RL2 FAM171B FBP1 GAB2 GART GDE1 GJA1 GNAS GOT1 GTPBP3 HIRA HNRNPA1 HSF4 HSPD1 IER3 IFNAR2 ISCU JUP LAMP1 LAPTM4A LMX1B MCM4 MGST1 MRPL34 MRPS21 NAP1L1 NCF4 NDUFA12 NDUFC2 NFAT5 NUDT5 NUP98 PCNA PDHA1 PNMT PNRC1 PPIC PPP1R10 PRKAR2B PROS1 PSIP1 PSMB1 PSMB10 PSMD1 PSME2 RAB11B RAC1 RNF13 RPL22 RPS11 RPS6 SEC11A SERPINC1 SLC14A1 SMC4 SMIM1 SNRPB2 SOX9 SPANXN4 SPINT2 SPSB2 SPTAN1 SRGN SRSF7 STYXL1 TACR3 TCF7L2 TESC TGIF2 TMBIM4 TMBIM6 TNFRSF12A TNNT1 TSHB TXNRD1 TYMS UNC93B1 VTN ZFAND5
Column: pnas.2322203121.sd15.xlsx-Sheet1-Unnamed_164

Genes (116): ABRACL ACTB ACTG1 ADAMTS15 AK4 ANAPC13 ANG ARFGEF1 ARPC1B ASPM ATOX1 ATP2B1 BCAM BUD31 CALM1 CALU CCNG2 CD164 CD74 CDK16 CDKN2B CKAP4 CNBP COX20 COX7A2 CXCL2 DDX39A DNAJC3 EIF3F EIF3L EIF5B EPHA4 F2R F2RL2 F2RL3 FXYD6 FZD10 GLI3 GOLM1 GOT2 GPM6B GPR87 HIBCH HIF1A HSPA5 HSPA6 ID2 IFITM2 IL15 ISCA1 JUP KCNN2 LDHB LINGO1 LPL LRRC51 LSM6 MINDY1 MOB4 MSR1 MYL6 NDUFB2 NDUFC1 NOP58 NREP ODF2 PAICS PAQR5 PDIA3 PDLIM1 PFDN5 PPP1R15A PPP1R18 PPP2R1A PSAP PSMC1 PTOV1 RAB2A RAC2 RANBP1 RELA RPL19 RPL23A RPL36 RPS6KA2 SCD5 SIRPA SLC16A13 SLC35A3 SLC6A9 SLC7A5 SOCS1 SORBS3 SRI SRPK1 SUSD5 SYNPO TBCE TECR TEF TGIF1 TH TMEM11 TPH1 TPST1 TPST2 TSPAN5 TXNDC17 UBE2D1 UGP2 UNC119 VAMP8 VAPA VASP VWA1 WBP4
Column: pnas.2322203121.sd15.xlsx-Sheet1-Unnamed_165

Genes (108): ACRBP ACTG1 ADAMTS16 ADGRL4 AHNAK ALDOA AP1M2 APOBEC3F AURKA BRIX1 CBLB CCN1 CCT8 CD9 CHKA CHMP2A CIB1 CLPX COX8A CST3 CXCL12 CYB5A DAP EPHA5 F3 FOS GADD45B GAL3ST1 GNA11 H3-3A HSPA1A HSPA4L HTR1A IDH2 IFNG IL12B ITM2B KDR KLF10 LEAP2 LIF LRP2 LSM7 MAD2L1 MCM7 MERTK MRPL30 MRPL35 NNT OLR1 PC PCYT1A PDCD5 PDIA3 PHKG1 PPDPF PPP1R15B PPP2R1B PRDX1 PRLHR PRPF38A PSMB6 PSMC2 PTPRE RAC3 RAPGEF6 RIPK2 RNASEH2C RNF24 RPL10 RPL27 RPL27A RPL35A RPS28 S100A10 S100B SARAF SELENOP SGK1 SH3BP5 SLC16A2 SLC3A2 SNRPB SOCS2 SRSF7 SYNCRIP TAFA4 TBXT TEN1 THBS3 TIPIN TJP3 TM9SF3 TNNI1 TPI1 TRMT5 TUBA4A TUBG1 TUSC2 UBE2C UCK2 UNG UQCRQ USO1 VAMP8 VWA2 WHAMM ZYX
Column: pnas.2322203121.sd15.xlsx-Sheet1-Unnamed_166

Genes (113): ADAMTS17 AK2 ALDH7A1 ANLN ANXA3 APEX1 ARHGEF12 ARPC5 ATP1A1 ATP5PO CASP4 CCND2 CCR1 CDC23 CDKN1B CSTB CYB5A DCTPP1 DHX15 DUSP12 EPHA7 ETFA F5 FAM43B FCGRT FGF13 GADD45A GAS1 GATA3 GNA12 GNAS GPR12 GRHPR GUK1 H2AJ HES1 HTR2C IDH1 IDH2 IL6ST JUN KDR KPNA3 LGALS3BP LIG1 LMNB1 LTBP2 MAN2B1 MAOA MDH2 MOSPD1 MRTO4 MSMO1 MT-ND1 MYH9 NFKBIB NFS1 NR1I4 NR6A1 NUPR1 OLA1 OLIG1 ORC1 PDAP1 PDCL2 PDE4C PGLYRP1 PHYH PNP POLR2F PPP2R2C PPP2R3A PRMT1 PSMC3 PTPN6 RABAC1 RBMXL1 RNF144B RPL17 RPL36A RPL36AL RPS2 RPS23 RPS3 RTN4RL1 S100A13 SCD SEC61G SLC25A5 SLC26A6 SLC35G1 SMARCE1 SMIM3 SSRP1 STXBP6 SUB1 TFF3 TFPI2 TIMM8B TLE3 TM4SF1 TMCC3 TMCO1 TMEM186 TMEM50A TRAPPC1 TST TUBB4B UBE2C UBR1 VSNL1 VWA3A WNT2B
Column: pnas.2322203121.sd15.xlsx-Sheet1-Unnamed_167

Genes (109): ABCA1 ABI1 ACTC1 ADAMTS18 AKR1A1 ANXA3 BAX BRINP2 CDC16 CDKN2A CFL1 CIRBP DPH6 DUSP5 EGR1 EPHA8 ETFB F7 FAS FKBP5 FOS GMDS GNA13 GNAO1 GPR27 GRHPR HCFC1R1 HERPUD1 HINT2 HNRNPA1 HOMER3 HRAS HSP90AB1 HSPA8 HSPA9 HSPD1 HTR7 ID3 IFITM3 JUND KIF5B LDHB LIMD2 LRPAP1 LSM4 LSM7 LTK MBL2 MCEE MCM4 MEST METTL26 MRPL42 MRPS6 MT-ND3 MTHFD2 MYLK2 NDUFV1 NINJ1 NT5E NUCLEOLIN OSTF1 PCDH7 PCNA PDE6D PGRMC1 PLAA PPP2R5B PPP2R5C PRSS2 PSMA4 PSMC4 RABAC1 REEP4 RGS2 RPL37 RPL6 RPS6 RSRP1 RTN4RL2 RXRA SCAND1 SDHB SELENOH SELENOP SERPINA1 SLC16A6 SLC6A4 SMPDL3A SON SPC24 SQSTM1 SWI5 TCP11L2 TECR TGFB1I1 TMEM109 TMEM186 TMEM97 TNIP2 TNPO1 TXNIP UHRF1 UNG USP18 VWA3B ZBTB38 ZHX2 ZIC2
Column: pnas.2322203121.sd15.xlsx-Sheet1-Unnamed_168

Genes (112): ABCA1 ADAMTS19 AEBP1 ALDH2 APP ARL1 ARL4A ATP2B1 ATP5MF BRINP3 C1QBP C3 CABLES1 CACYBP CADM1 CASP3 CDKN1B CETN3 CFL1 CLDN7 COPS5 COX4I1 COX6A1 COX7B CYP17A1 DEGS1 DKK1 EPHB1 F8 FAM162A FOSB GNA14 GOT2 GSTK1 GTF2H1 HADH HERC2 HNRNPC HPF1 IDH1 IGF2 ITM2B ITM2C JKAMP JUND KPNA2 KRT18 MAB21L1 MAPT MIMS2 MLNR MMP9 MRPL15 MYDGF MYL6 NDUFB10 NDUFB6 NEDD4 NEDD8 OGFR PCBP4 PCK1 PCSK1N PDAP1 PDGFA PDK1 PDLIM1 PPIA PPP1CA PRCC PRDX1 PRDX4 PSENEN PSMC5 RAD23B ROCK1 RPL10A RPL17 RPL27 RPS15 RPS5 RSAD2 S100A12 SARAF SELENOP SERTAD1 SLC25A3 SLC2A1 SMAGP SORCS3 SPHK1 SQLE STC2 STUB1 TCEAL9 TECRL TGFBI THRB TKFC TMEM205 TMEM256 TMEM40 TNFRSF19 TNNC1 TNNC2 UMPS USP18 VEGFA VWA5A WEE1 ZFP36 ZIC3
Column: pnas.2322203121.sd15.xlsx-Sheet1-Unnamed_169

Genes (110): ACP5 ADAMTS2 ADI1 ADIPOR2 ADRA2C AMFR ARL4A ARPC1B ARPP19 ATP1A1 ATP5MC3 B3GNT3 BIN2 BTRC BZW2 CAVIN3 CCT7 CD24 CD9 CEP192 CFD COX7B DKC1 E2F2 ELOVL5 EPHB2 F2R F9 FAU FUCA1 FUS GNA15 GRIA2 HES1 HEXA HINT2 HMGCS2 HUWE1 IFI30 IL18RAP IL7 INHA LAMA4 LSM4 LTBP4 MAL MAPK3 MBD3 MGST3 MPC2 MRPS15 MYDGF MYLK NDUFA12 NEDD4 OXTR PDK2 PFDN4 PIK3CD PNRC1 POLR2M PPIB PRDX4 PRKAR1A PSMB10 PSMB6 PSMC6 PTTG1 PYGL RAB25 RAC1 RBM8A RBPMS RCN3 RIMKLA RPA1 RPL37A RPN1 RPS19 RRBP1 RTN4 S100A13 S100A8 SFXN1 SLC25A5 SLC4A1AP SNU13 SPON2 TACC3 TGM2 THYN1 TLCD4 TM9SF3 TMBIM1 TNFRSF11B TNNC2 TPD52 TPT1 TRA2B TREM2 TSPAN4 UBA5 UCHL3 UQCR10 USP16 VIM VIP VMA22 VWA5B1 ZNF195
Column: pnas.2322203121.sd15.xlsx-Sheet1-Unnamed_170

Genes (114): ADAMTS20 AKT1 ALDH3A2 ARHGAP35 ATP5MC1 ATP6AP1 ATP6V1B2 ATP6V1G1 BARD1 BCL6 BET1 BUB1 CCNB1 CCT7 CD53 CD81 CLU CMTM8 COL6A1 COX8A CP CTH CTSD DCTPP1 DDOST DDX39B DYNLL1 EGF EIF1AX EPHB3 ERP29 F11R FABP5 GADD45B GIMAP4 GLRX5 GNAO1 GNAQ GPX8 GRID1 HDGF HSP90B1 HSPA5 ID1 IGFBP4 INSRR JAM2 KDELR3 KLF9 LRATD1 LRP8 LSM4 LSM7 MAP1LC3B MAPT MPV17L2 MRPL14 MT-CO1 NADSYN1 NDUFA12 NDUFAB1 NDUFV3 NUCLEOLIN OTUB2 PA2G4 PAPSS2 PDK3 PFDN5 PHF5A PKD1 PKNOX1 PLP2 PLPP2 PLPP3 PLVAP PRNP PRR15L PSMD1 PTMS RB1 RHOA RPL23 RPL28 RPS24 RTP4 RXRB S100A9 SCD5 SCG2 SERTAD1 SNRPD1 SOD2 SRI SRSF3 SSTR2 SUCLG1 TAF1D TMED3 TMEM100 TMEM170A TMPRSS4 TOMM70 TP53I13 TPK1 TSPAN4 UBE3B UCP2 VAT1 VPREB1 VWA5A VWA5B2 WBP1L WDFY3 ZNF518B
Column: pnas.2322203121.sd15.xlsx-Sheet1-Unnamed_171

Genes (109): AAAS AASDH ADAM17 ADAMTS3 ALDH6A1 APRT ARG2 ARPC3 ATP1B3 BAG1 BDNF BLK BTG2 CCT3 CD9 CDK8 CETN3 CGRRF1 CLTB CMBL CMTM7 COPS3 CORO1B COX5A CXCL5 DCLK1 DHRS7B EGR1 EID3 EIF4A1 EIF4EBP1 EMB EPYC ERO1A FASTKD4 FBLN1 FBN2 FZD5 GEMIN4 GET3 GMNN GNAS GNG12 GRIK1 H1-0 HADH HCFC1R1 HES1 HMGN2 HTR1B INHBB IRS2 ITM2B JUN LGMN LMBRD1 LRP2 LSP1 LTA4H LYSMD2 MANF MCL1 MDH1 MED19 MGST2 MLEC MLLT3 MT-ND1 NDST2 NDST3 NDUFC2 PARM1 PDAP1 PDX1 PHF8 PLK1 PPP1CB PRKCA PRPSAP1 PSEN1 PSMC3 PSMD2 RAC1 RAF1 RGCC RIPK2 RPS24 RPS6 S1PR3 SLC26A4 SNRPD2 SOCS3 SRSF7 ST8SIA2 SYNJ1 TCIRG1 THOC7 TMEM163 TMEM176A TMEM258 TNFRSF12A TOP2A TPH1 TSPO2 TUBA1C TUBA4A UBR3 VKORC1 VWA7
Column: pnas.2322203121.sd15.xlsx-Sheet1-Unnamed_172

Genes (111): ABLIM1 ADAMTS4 ANXA1 ANXA3 ANXA5 APEX1 ARPC2 ATP5IF1 ATP5ME ATP6V0E1 AVL9 B2M BEX1 BHLHE40 BNIP3 CCNB1 CCND2 CCT4 CD109 CHID1 CHST2 CITED1 CKS1B CLEC2D COMMD4 CSF2RB CSRNP2 CYC1 DEK DNAJA1 ECM1 ERBB2 FBP1 FCER1G FGF16 FN3K FYB1 GCSH GDE1 GNA14 GNB1 GRIK3 GSR H1-0 HADH HIGD2A HNF4A HNRNPAB HNRNPM HYPK IDH2 IKBKB INTS14 ISCU ISL1 JUNB KANK1 KLF4 KLHL13 KNL1 LIPA LRP3 MCM7 MIGA2 MSI2 MSN NDUFA6 NDUFA7 NEDD4L NEDD8 OAZ2 PDHB PER1 PLEKHG2 PNN POFUT2 PPP2CB PRSS8 PTMS PYCARD RBMXL1 RHOG RNH1 RPL27A RPL37A RPL6 RPS7 RTF1 SCG2 SEC62 SHMT1 SLC2A3 SLC2A4 SLX9 SNRPB2 SOS1 SPC24 SQSTM1 SRSF10 ST8SIA4 STUB1 TMEM200A TMX1 TOR3A TPM3 TSPAN4 TXNL1 UBXN11 UBXN2A WDR36 ZCRB1
Column: pnas.2322203121.sd15.xlsx-Sheet1-Unnamed_173

Genes (102): ABCG2 ACTG1 ACVR1B ADAMDEC1 ADAMTS5 ALDOA AMIGO1 ANXA6 ARF5 ARHGAP17 ARPC3 ATP5MF ATP6V0B BMP4 CALB2 CALM2 CAPN2 CDKAL1 CDKN1C CEBPD CHCHD2 CHCHD4 COX6C EMD ETV1 FBXL8 FERMT3 FKBP2 FXR1 GATB GCNT1 GNG2 GNG5 GRIN2B GSTT1 HNRNPDL HSDL2 IDH3G IL18 IRF8 ITGA4 ITGB3 ITM2B LACTB2 LMAN1 MAPK1 MGLL MSX1 MT-ND3 NBR1 NDUFB2 NDUFB6 NDUFV3 PACC1 PCSK9 PET100 PHPT1 PITPNB PLPP2 POLR2F PRPS1 PSEN2 PSMC4 PSMD3 PTGIS PTOV1 RBM8A REG1A RICTOR RNH1 RP9 RPL39 RPL7A RPS25 RPS27A RPS28 S100A13 SDC2 SELE SERP1 SLC31A1 SLU7 SNRPD1 SNRPE SNX3 SNX5 SORD ST3GAL5 STC1 STMN1 SULF1 TNFAIP3 TPBG TPD52L3 TSPYL4 TYMS UBA3 UBL3 UGGT1 UGT8 VAT1 VWCE
Column: pnas.2322203121.sd15.xlsx-Sheet1-Unnamed_174

Genes (105): ACSL5 ADAMTS6 ALDOA ARL3 ASAH1 BCL2L11 BMP2 BNIP3 CALM2 CAPG CAPNS1 CASP8AP2 CCL25 CD276 CDC20 CFL2 CLIC4 COMMD7 COTL1 CRIP1 CSTB CTSA CTSH DAAM1 DGKG DNAJC9 EIF5 EPRS1 ETV4 FASN FBXO3 FGA FUT8 GCHFR GNPNAT1 GP1BA GRIN2D GUCY1B1 HKDC1 IGF1 IGFBP4 IL23A ITPKA ITSN1 JUND KIF1B LAMP2 LSM6 MAPK8 MAPRE3 MDK MPEG1 MRPS24 MT1A MYL12B NDUFA10 NDUFA12 NDUFA6 NDUFC1 NDUFS6 NQO2 NR1D1 NRBP2 OSTC PEX6 POLA1 POR PRNP PSMB1 PSMD4 RGS2 RPA3 RPL12 RPL24 RPL37 RPL37A RPN2 RPS27 RPS7 SEC62 SERPINE1 SH3GLB1 SHISA5 SHOX2 SLC4A2 SLIRP SMAD3 SNRPD3 SNRPF SOCS5 TAF1D TARS1 TCP1 TMEM205 TMEM255A TNFRSF1A TPBG TPRN TULP3 UBE2M UNC119 USP9X UTF1 VWDE XPNPEP1
Column: pnas.2322203121.sd15.xlsx-Sheet1-Unnamed_175

Genes (109): ADAMTS7 AGPAT4 AHCY ALDH2 ALDH3B1 BCKDHB CAP2 CAPNS1 CASP3 CCT5 CDK1 CDKN1A CHPT1 CIB1 COX4I1 COX5B COX6B2 COX7A1 COX7A2 CSRP2 CTSZ DHCR7 DNAJB1 DYNC1H1 EGFR EIF2S2 ETFB EVL FAU FBXW11 FEV FGB FLNA FYRD1 FZD7 GAMT GDE1 GNG2 GNS GORASP2 GP1BB GPD1 GPR19 GPX2 GRM7 GRN HERPUD1 IL6 IRF8 IRX2 ITM2C JUN KCNK1 LRSAM1 MAN2C1 MAP7 MED7 MLPH MRPL57 MT1B MTCH1 MTDH NDUFB4 NDUFC2 NUP153 OAF OCEL1 P3H4 PCBP1 PDAP1 PDHB PEMT PFKFB4 PPP1R2 PSMC2 PSMC4 PSMD5 RAB14 RAN RAP1B RPS17 RPS8 RSRP1 SELE SFR1 SGK1 SIGIRR SLC19A1 SMAD3 SMARCC1 SMDT1 SRD5A1 SRSF5 SRSF6 SUCLG1 SYCE3 SYPL1 TECR TENM2 TGFBI TMOD2 TRAF3 TST TUFM TYMP UPB1 USE1 UTS2R VWF
Column: pnas.2322203121.sd15.xlsx-Sheet1-Unnamed_176

Genes (109): ACO2 ADAMTS8 ANOS1 ATP5MC3 BRI3BP CAT CCDC28A CCN4 CCT4 CD9 CDKN1A CERS2 CMKLR1 COX6C CTSD CXCL1 DAD1 DCTN3 EGR1 ERP29 EXT1 FEZ1 FGF10 FOXC2 FRMD8 FSCN1 GALK2 GP5 GPC3 GRAMD2A GSK3B HACD2 HES1 HEXB HIBADH HINT3 HSP90AB1 ID2 ID3 IER2 IFRD1 IL7R ILK KRT17 LIMD2 MCC ME1 MRPS22 MT1H MYBBP1A MYL12A NDRG1 NDUFC2 NDUFV1 NDUFV2 NLGN3 NOD2 NREP NUCB1 NUCLEOLIN NUP107 OBSL1 PFN1 PITPNA POLR3D PPP1R10 PRAF2 PRDX4 PRMT1 PSMC3IP PTGER3 PTN RGCC RIBC2 RPL18 RPN1 RREB1 RRP9 SH3BGR SLC12A2 SLC6A6 SNRPB SOD1 SPCS2 SPRED1 SPSB4 SRSF2 SUMO3 TAP1 TAP2 TENM4 TENT5C TK1 TMEM14C TMSB4X TSC22D1 TSHR TTLL1 TUBA4A TUBG1 TYW1 UBA1 UQCRC1 UTF1 VAMP1 VSIG2 WDR89 ZFP36 ZFP36L1
Column: pnas.2322203121.sd15.xlsx-Sheet1-Unnamed_177

Genes (111): ACOT9 ACTG1 ADAMTS9 AK2 ALDH2 ANP32B ARHGEF7 ARL6IP4 ATP5F1C BANF1 BDH1 C5AR1 CAPN13 CARHSP1 CCN5 CDC45 CELF2 CHCHD10 CLU CMBL CNIH1 COTL1 CTH CTSZ DAZAP2 DDC DKC1 DNAJB1 DRAM2 DYNLRB1 EIF4G3 EIF5 ELOVL5 EVA1B EZR FGF2 FGF20 FNBP1 FOS GABARAPL1 GMFB GMPS GP6 GRN GSC2 GSTO1 HCFC1R1 IFI27 IFITM1 IFITM3 JTB KCNA1 KLF2 LONP1 LRP10 LRRC26 MAP3K1 MCRIP1 MDH1 METTL27 MRPL30 MSC MT1M MTHFD2L NDN NDUFS2 NFKBIA NOTCH1 NOTCH2 NTM PAFAH1B3 PIGF PLTP POLR2J POR PPP2CA PSMD7 PTPN2 RABEP1 RBM4 RBX1 RPN1 RPS15A RPS29 RPS7 SELENOS SGMS1 SKAP2 SKIL SLC25A51 SMG5 SMIM12 SMPDL3A SORD SPRR3 SRD5A1 TAGLN2 TIMM8B TIMP3 TM7SF3 TMEM80 TNR TSPO UBE2L6 UBE2R2 UQCC2 UTP20 VAX2 XRCC6 YWHAB YWHAZ
Column: pnas.2322203121.sd15.xlsx-Sheet1-Unnamed_178

Genes (112): ABI1 ACP5 ACSL1 ADAMTSL1 ADIPOR2 ALDOA ARPC5L ASB16 ATP6V0E1 BIN1 BPGM CACYBP CCDC12 CCN6 CDKN1A CFDP1 CYB5A DAB2 DSTN DYNLL2 DYNLT3 EFHD2 EGF EGR1 ELOB EMP3 ENO2 FAM174B FCER1G FGF3 FGF7 GMPPB GNS GP9 GPX8 GSTM3 GTF2A1 H2AZ2 HMGN1 HSP90AA1 IFIH1 IFITM2 IFNGR1 IQCF1 JTB KCNA3 KIF2A KLF4 KLF9 LAPTM4B LDHC MAP1LC3A MARCKSL1 MEF2A MFAP2 MT-ND5 MYF6 NDRG1 NDUFS4 NDUFV3 NGB NMT1 OXCT1 PA2G4 PGLS PGRMC1 PIP5K1C PKM PNN POLR2J PPP3CA PRELID1 PSAP PSMD8 PTPN3 RNF7 RPL29 RPS11 RPS13 RPS29 RPSA RRAS S100A10 SCG3 SKA2 SLC25A3 SLC25A39 SLC4A2 SMOX SNAPIN SRM TACR1 TCEAL8 TCN2 TMC4 TMEFF1 TMEM9 TMT1B TNNI3 TNPO2 TSC2 TWSG1 TYMS UBAP1L UBC UQCRH VAMP5 VCAN WDTC1 XCR1 ZBTB16 ZFP36
Column: pnas.2322203121.sd15.xlsx-Sheet1-Unnamed_179

Genes (110): ABLIM1 ACO2 ADAMTSL2 ADK AKAP12 ASB7 ATP5PO BRCA2 CACNA1H CALM1 CAP1 CCL7 CCN1 CCT4 CCT7 CD9 CDC42SE2 CLEC5A CLIC1 COXFA4 CYSTM1 DHRS1 DNAJC7 DYNLL1 EBF1 ECI1 EDEM1 ENG FAS FER FGF5 FGFR1OP2 FRAT2 GLOD5 GLRX3 GPR4 GUCY1A2 HACD3 HADH HAUS3 HNRNPA2B1 HNRNPF HSPA8 HUS1 IER5L IL15RA IL6ST ILF2 KCNC2 LAMA3 LITAF MDH1 MICA MRPL52 MYL12A MYO1E MYO5B NAA35 NDUFB5 NUFIP1 PHYH PMM2 PPIF PPP4C PRIM1 PRPF19 PSMA1 PSMB2 PSMD9 PTGES3 PTPN1 PTPN14 PYGL RAB5A RNF138 RPL19 RPL22L1 RPL34 RPL36 RPL7A RPS16 RUVBL1 SHISA5 SLC10A3 SLC25A3 SMAD3 SMIM14 SON SPINT2 SSR4 ST8SIA4 TFPI TGFB1 TMBIM1 TMEM167A TMEM59 TPM1 TPM4 TPT1 TSPEAR TUBA1B TUBB6 UBE2Q2 VANGL2 VPS33B WFDC1 YARS1 ZFAND5 ZFP92 ZP1
Column: pnas.2322203121.sd15.xlsx-Sheet1-Unnamed_180

Genes (107): AADAC ADAMTSL3 ALDH6A1 ANKZF1 APLP2 ATP5F1A ATP5F1C BDNF BIN1 CANX CAPNS1 CCL5 CCNG1 CD52 CDC25A CHCHD1 COLGALT1 COMMD3 COTL1 EEF2 EXOC4 F10 FDPS FES FGF9 FGG GET3 GFPT2 GPX1 GUCY1A1 HEATR5A ID1 IL2RB ISYNA1 ITM2C JUP KCNC4 KIF1B KLF2 KRCC1 LAMP1 LGALS3 MAK16 MAP3K20 MDH2 MGST2 MICB MPC1 MPC2 MRPL20 MYL12A MYO15A MYOD1 NDUFB2 NPC2 OAZ1 P4HB PA2G4 PDRG1 PLAGL1 PLGRKT PLPP1 PMS1 PPIC PRDX3 PRIM2 PSMD10 RAD23A RBBP7 RBMXL1 RHOA RPS11 RPS15 RPS17 RPS29 S100A1 S100A16 SIVA1 SMOX SNX10 SOX3 SPATA3 SPINT2 STAT6 TACR3 TES TGFB1 TMA7 TMEM50B TNIP2 TNS1 TNXB TRIP12 TSEN34 TSPYL2 TTC3 TXNDC9 UCP2 UGDH VAT1 VDAC3 WBP2 WEE1 WIF1 XCL1 ZNF358 ZP2
Column: pnas.2322203121.sd15.xlsx-Sheet1-Unnamed_181

Genes (101): ACOT1 ACTA1 ADAM12 ADAMTSL4 APBB1 APLP1 ARL6IP1 ATP1B3 ATP5F1B BCL3 BRCA1 CAMK2B CCT8 CD63 CD81 CDC42 CIRSR CLU CTSH CYB5A DBT DDX5 EMC8 ENO1 FEZ1 FIBP FIGLA GPI GRHL3 GSTM5 GUCY2D H3-3B HEXA HSBP1 HSPA8 IDH2 IFI27 IL2RB KCND3 KIF5A LAMA2 LGALS3BP MAP1LC3A METTL3 MLH1 MRFAP1 MRPL12 MRPL17 MT-ND2 MYL12B NCAM1 NDUFS6 NOTCH2 NSFL1C PCNA PDAP1 PDS5B PERP PGRMC1 PLAU PPP1R11 PPP2CA PRKAR1A PSMD1 PSMD11 RANBP1 RAP1A RASA1 RPL15 RPL24 RPS13 RPS9 SAP30 SCD SEC11C SELENOH SEM1 SHISA4 SLC24A3 SLC3A2 SLC44A1 SLC4A4 SLC5A5 SLIRP SQSTM1 SYNGR2 TAT TGFB2 TMBIM6 TMEM147 TSPAN7 UBE4A UCHL5 UPB1 USO1 UTP14C VILL XDH ZC3HC1 ZFP36L2 ZP3
Column: pnas.2322203121.sd15.xlsx-Sheet1-Unnamed_182

Genes (104): ADAM23 ADAMTSL5 AFG3L2 ALDH1A1 ALDH1L1 ANAPC13 ARHGDIA ATP6V0E1 AVPI1 BSG CARS1 CDK2AP2 CHMP1B CKB CSRP1 CXCL12 DAD1 DDX5 DYNC1I2 EPHB3 F8 FADS1 FBXO44 FDX1 FEZ2 FGR FLI1 FLNA G3BP1 GABARAPL2 GALK1 GMNN GNG11 GRN GSN HACD3 HBA1 HIC2 HNRNPDL ICMT IFT27 ITGA6 ITM2B KCNH1 KLF5 KRT5 LALBA LY6S MACROD1 MAP3K11 MAPK13 MARCKSL1 MEP1A MRPL33 MYL12B NDUFB4 NDUFS3 NDUFS8 NEFM NONO NOP56 OSTC PALM2AKAP2 PANX1 PIM3 PLK4 PON2 PPP2R1A PRDX1 PSMB6 PSMD12 RAB17 RASGRF2 RBCK1 RBM39 RBM5 RFC1 RHOC RPS3 S100A4 SAT1 SDHC SELENOP SF3B3 SFXN1 SNRPA1 SNRPD1 STARD4 TCP1 THBD TIAL1 TK1 TPM3 UBE2D1 UBE2F UBL3 UCP2 VAMP5 WFDC12 WWP2 ZFP14 ZMYM5 ZNF112 ZPLD1
Column: pnas.2322203121.sd15.xlsx-Sheet1-Unnamed_183

Genes (104): AGT APOA4 ARPC3 ATP5MC1 ATP5PB BUB1 CBR1 CCND2 CDC42SE1 CHST5 CLMP CNPY2 COL10A1 COL5A1 CORO1B COX4I1 COX6B2 COX6C CSRP1 CTNNA1 DUT ELF3 FEZF1 FJX1 FLRT3 GABARAPL1 GADD45B GLS2 H3-3A H4C8 HAT1 HBA2 HMCES HNRNPA2B1 HSD17B10 HSPB1 HTATIP2 HTRA2 IL18BP IL18RAP ISCA1 ITGA2 JUP KCNJ2 LDLRAP1 LMNA LTA MAGT1 MAP2K6 MAPRE1 MAST4 MMP2 MXD3 MYL6 NAA38 NDUFA3 NELL1 NFE2L2 NKIRAS1 NOP16 NPC2 PDGFRB PDLIM5 PERP PHYH POFUT2 POLH POLR3H PPIB PSMC5 PSMD13 PSMF1 PTCD2 PTMA RBM8A REST RPL36A RPS17 RPS21 SCPEP1 SLC25A3 SLC40A1 SNRPD2 SPRY4 SQSTM1 STAP2 SUCLG2 SURF6 TFAP2B TMEM176B TMEM9 TMPRSS6 TMSB10 TRIM24 TSPAN3 TTC23L UCP2 UQCR11 UTP4 WLS ZBTB21 ZBTB46 ZNF213 ZNF771
Column: pnas.2322203121.sd15.xlsx-Sheet1-Unnamed_184

Genes (101): ACP1 AMBP ANXA2 APP ARL6IP1 ARPC1A ARPC5L ATP5F1C ATP6V1G1 CASP7 CCND3 CCT2 CD68 CENPA CKB COL11A1 COX5B CYC1 DMD DNAJC3 EDN1 EEF1A1 EIF3L EIF5A ETHE1 FEZF2 FN1 GHITM GPC1 GPX3 H3-3B HESX1 HEXA HMOX1 HORMAD2 IDH3G IGSF3 IL6 KCNJ6 KCNK5 KLF9 KRT18 KRTCAP2 LAPTM4A LSM6 LYAR MAP3K1 MATN2 MGST1 MKRN1 MMP9 MPZL1 MRPL3 NDUFA7 NEFL NPEPPS NRG1 PARK7 PIK3R5 POU2F1 PPP1R8 PRDX5 PSME1 RAB34 RCN3 RFX1 RHOT2 RNF7 RPE RPL27 RPL8 SCN9A SDC1 SEC11C SEC62 SEL1L SELENOW SLC25A4 SLC39A11 SLIT2 SMDT1 SMPDL3A SNRPA1 SOX15 SRC SRI SRSF7 ST14 TCN2 TMBIM6 TMEM50A TNFAIP6 TPI1 TYMS UBE2C VAMP2 VAV2 VPS50 WFDC2 ZNF746 ZNFX1
Column: pnas.2322203121.sd15.xlsx-Sheet1-Unnamed_185

Genes (100): ACAA2 ACO2 ACOT13 AKAP10 AKT3 APEX1 APLNR ARID5B ASTL ATP1B1 ATP5MC3 ATP5MF ATP5MK B4GALT4 BCAT2 BMP2 BTRC CACYBP CALD1 CBL CD164 CD47 CD80 CD81 CDKN1A CIDEA CISD3 COA3 COL11A2 COPS7A CTSB CXCL13 DYNC1I2 DZIP3 EBPL EIF4A1 EIF6 ELF1 ELOVL5 FFAR2 FNTB GADD45G GNAI2 GNG5 GNL3 GSPT1 HBB HDLBP HEBP2 HHEX HSF2 ITGA1 KCNK2 LAPTM4B LCP1 MBL2 MCEE MEIS1 MOBP NCOR2 NDUFS7 NEUROD1 NOTCH2 NSUN2 OASL PAPSS1 PHGDH PIGQ PIM1 PLSCR1 PPA1 PRDX3 PRMT2 PROM1 PRPSAP1 PSMA6 PSME2 RAB11B RGS10 RSRP1 SATB1 SERPINE2 SHE SNAP47 SNRPD1 SORBS2 SRSF6 SSBP2 STAB1 TALDO1 TCEA2 TCF12 TET2 TMED3 TNFRSF12A TNFRSF1A TPT1 TSPAN3 TXN VAMP8
Column: pnas.2322203121.sd15.xlsx-Sheet1-Unnamed_186

Genes (101): ADIPOR1 APOL6 ATP4A ATP5MF ATP5MK ATXN7L3B BMP1 CAPG CAST CCNL1 CD82 CDC42EP1 CDKN2A COL12A1 COPS9 CTSC CXCR4 CYCS DAD1 DEPDC1 DUSP4 EEF1B2 EIF2S2 EIF3C EIF4G2 ERAP2 ETFB EXOSC7 FGF10 FKBP9 FOLR1 FUBP1 GMNN GNGT2 GPX7 HACL2 HBD HDDC2 HNRNPF HNRNPU IER3IP1 IFRD1 IMPA2 IRF1 ITGB4 KCNMA1 KLK1 LAP3 LLGL2 LSM2 M6PR MAGED2 MED21 METTL9 MGST3 MLF1 MNX1 MOCS2 MOV10 MPHOSPH6 MRPL42 NAXE NDUFB11 NDUFB8 NDUFS4 NEU1 NEUROD2 NHLH2 OSTF1 P4HA1 PDCD2L PGLS PIK3CA PKM PPIA PSEN1 PTOV1 RBP1 REXO2 RPL7 RPS6KA2 RSL1D1 S100A11 SEC61B SERINC1 SLC25A4 SPC25 SYMPK SYNGR2 TBCB TERT TGFB2 TMEM176A TMSB15A TOMM5 TPST1 U2AF1 UBE3C UQCRQ YWHAB ZKSCAN5
Column: pnas.2322203121.sd15.xlsx-Sheet1-Unnamed_187

Genes (100): ACAT1 AK2 ANXA1 ARPP21 ATP6V0E1 BAIAP2 BSG BTG1 CAPNS1 CBY1 CCND3 CD9 COL13A1 CSRP2 DCAF1 DDX18 DPY30 DUT EIF3H EIF5A ELOB ENPEP EPHX2 FGF2 FKBP1A FOXF1 FXYD5 GPX1 HBE1 HLF HMGCS1 HNRNPH1 HTRA2 IBTK ICAM4 IDH3A IFITM2 IMPDH1 ISG20L2 JUND KCNQ3 LARP7 LGALS9 LSM6 MAPK8IP1 MCM3 MRE11 MTCH2 MXD4 NCAN NDUFA3 NDUFA9 NDUFB5 NEUROG1 NIN NMU NOP58 OAZ1 PACRG PDCD5 PDLIM5 PEX14 PFN2 PHLDA1 PIK3CB PPP1CB PSMD11 PSMD12 PTPN18 RABAC1 RAD23B RANBP1 RAP1B RFK ROMO1 RPL39 RPL9 RRAGD SARAF SERF2 SLC66A2 SMDT1 SMPDL3A SNRPB2 SOD3 SRSF2 STAT4 STX4 TAOK1 TBCA TFRC TMEM167A TOMM70 UBC UQCR11 VBP1 VCL VCPIP1 VPS45 WIPF1
Column: pnas.2322203121.sd15.xlsx-Sheet1-Unnamed_188

Genes (99): ACTR3 ANXA4 ARF4 ATP2A2 ATP6V0D1 BCAS1 BCKDHA BCL6 CCT3 CD109 CGREF1 CISD1 CIT CLIP1 COL14A1 COX20 COXFA4 CTNNB1 CYC1 CYRIB DEK EMP3 FDPS FGF7 FOXO4 G3BP2 GABARAP GAMT GNG2 HADHB HBEGF HLX HMGB1 HMGN1 HSD17B2 HSPA1A ICOSLG IER3 IFI30 IKZF1 IL6ST INPP5D KEAP1 LGALS3 LRIG1 LSM6 M6PR MAP7 MGST3 MISP MSH2 MT2A MTDH NDUFA6 NFE2L2 NFIX NFKBIA NME1 NR4A1 NUDT22 P2RX4 PECAM1 PIK3CD PMPCB POFUT3 POLD4 PPP1R7 PTGS2 PTMS RAB11A RAD54B RAN RETSAT RPL15 RPL37A RPS10 RPS12 RPS3A RSRP1 SDCBP SERPINB2 SREK1IP1 SURF4 TAF1D TGFB1 TGM2 TH TIMP3 TMEM59 TOMM5 TPI1 TPM3 TPM4 TUBA1A TXNDC8 UBE2C UQCRC2 VWF YWHAH
Column: pnas.2322203121.sd15.xlsx-Sheet1-Unnamed_189

Genes (102): ABI1 ACTG1 ACTN1 AKAP12 ALDH9A1 ANGPTL3 ANXA5 APP ATP5F1B ATP5PF BAMBI BCAP31 BSG CELA1 CETN3 CLDN6 COL15A1 COPS5 COX6A1 CREG1 CUL7 EFS ETS1 FGF8 FKBP4 FYN GALNT1 GFPT2 GGA2 GLRX3 GLRX5 GMFG GNB2 GPD1 GPX4 GSTT1 H3-3A HADH HBG1 HMX2 HNRNPA3 ING3 INSM1 IRAG2 ITGA9 KLF6 KRTCAP2 LHFPL6 LMX1B LONP1 LRP1 LRP10 LRPPRC MAGOH MDK MPC1 MRPS6 MSN MTM1 NINJ1 NKX2-2 NOP53 NSMCE4A NUP98 OAT PDLIM1 PHB1 PKIB PPP2CA PTP4A3 PTPN9 RAC1 RAD21 RAF1 RNASEH2A RPL23A RPL30 RPS29 SELENOS SERPINH1 SHC2 SLC25A5 SLFN11 SMIM22 SNRPD1 SPCS1 STK38L SWAP70 SYNGR1 SYNGR2 TGFB3 TLX1 TMBIM6 TMED10 TMEM167A TUBB TXNIP UQCC5 UQCRQ WAS WDR33 YPEL3
Column: pnas.2322203121.sd15.xlsx-Sheet1-Unnamed_190

Genes (94): ACTG1 ANXA5 AP1S1 ATOX1 ATP5IF1 ATP6V0B ATP6V0E1 BIRC5 BSG CD82 CD86 CELA2A CHST8 CKS1B CNN2 COL16A1 COL6A6 COMMD6 COX20 COX6C CSTB CTSH CX3CL1 DDX21 DLD DNAJB9 DNPEP DPM3 DRC9 EFHD1 EWSR1 FGFR1OP2 FMC1 FOXA1 FSCN1 FZD6 GLTP GOT1 GSTM5 GTF2A2 H1-2 HBG2 HMBS HNRNPDL HOXB9 HSD17B10 IVNS1ABP JPT1 JUND KLF2 KLF6 KYAT1 LOX MAN2A1 MAP1LC3A MIF MYCN NAP1L2 NDUFB7 NDUFS4 NDUFS6 NEK7 NKX3-1 NOTCH4 NPM1 NUDT18 PAPSS2 PC PFKM PPP1CA PPP2R1B PRDX6 PSMD6 PTTG1IP RAB3A RANGAP1 RETSAT RGS2 RPL36A RPL7 RPS27A SELENOF SERINC2 SH3BP5 SLC39A8 SNRPA1 ST8SIA4 SYNGR3 TMX1 TXN2 VEGFD WDR1 XCR1 YWHAE
Column: pnas.2322203121.sd15.xlsx-Sheet1-Unnamed_191

Genes (97): ABTB2 ADRA2B ALDH3B1 ANKRD18A ARL2BP ATP6V0B ATP6V0D1 ATP6V1A BNIP3L BUB3 CANX CBX1 CCL13 COL18A1 COL6A2 COX7A2 COX7C CRIP1 CRIP2 CSTB CXCL12 CYC1 CYTIP DDX5 DEGS1 DMPK DNTTIP2 ECH1 EEF1G ERH ERRFI1 F11R FCER1G FCGRT FLRT2 FOXA2 FZD7 GNG5 H3-3A HDAC1 HMGN1 IDH2 IER2 IFI27 ITGB3 KIF5B LMO4 LPL MAN1C1 MAP4K3 MERTK MMP14 MYLK3 NDUFA10 NDUFAB1 NDUFB3 NDUFS2 NKX6-1 P2RY4 PDAP1 PDLIM5 PGLS PJA2 PKM POP7 PSMB1 PSMB3 PSMC4 PSMD3 PSME2 PTMS PTPA RAB11B RABGAP1L RAD21 RAP1B RAPGEF5 RB1 RHOA RIT1 RNH1 ROMO1 RPL27A RPL29 RPL34 RPLP1 SELENBP1 SLC28A2 SMPDL3A SRP14 TNC TOP1 TRO TSPAN13 TST UQCR10 ZDHHC20
Column: pnas.2322203121.sd15.xlsx-Sheet1-Unnamed_192

Genes (94): ACAT1 ANGPT1 ARF4 ARPC3 ATF6 ATP5MK ATP6AP2 ATP6V1G1 CDC20 CEBPB CELA3B CEP72 CKS2 CLDN5 CLTA COL19A1 COQ7 CPOX CRIP2 CRYL1 CYP2E1 DCAKD DDX21 DEGS1 DEGS2 DTNA DUT EIF3G EIF4EBP1 ENDOD1 FKBP1A FLRT3 FOSL2 FYN GAP43 GCLC HDAC2 HIGD2A HMGB2 HNRNPC HSPB1 HSPE1 ITGB1 ITGB7 IVNS1ABP JAK1 KLHDC2 LMAN2 LRP2 MAF MCRIP1 MTF2 MXD4 NDUFA2 NDUFS2 NDUFS7 NDUFV3 NPAS1 NPC2 OAZ1 ONECUT1 OXCT1 PABPC1 PECAM1 PNISR PPP3CA PSMA2 PSMC4 PTMS RAD51 RBBP4 RHOT2 RNH1 RPL10A RPL31 RPL3L RPS13 RPS3A RRBP1 SAE1 SEC11C SELENBP1 SERPINB8 SKAP2 SLC1A5 SLC22A17 SNRPE SRSF2 SYNCRIP TGM2 THSD4 TMEM59 TOP2A TPM2
Column: pnas.2322203121.sd15.xlsx-Sheet1-Unnamed_193

Genes (94): ADGRE5 ANK3 ANXA1 APLP2 ATF3 BAX BCAT1 BNIP3 CD9 CDC27 CDRT4 CKB CLIC3 COL1A1 COPS6 COX6B1 COX6C CPN2 CSNK1D DCAF17 DCLK1 DNAJA1 E2F4 EEF1B2 EIF2S1 ENTPD5 FBLN1 FBLN7 FKBP4 FLT1 FSCN1 FUS GAS6 GCLM GPX4 GUK1 HACD1 HIF1A HNF4A HSP90AB1 IFT20 IGFBP4 ITPK1 KIFC3 LMAN2 LTBP2 LUM LY75 MBNL1 MCRIP2 MFF MPZL1 MRPS14 MSLN MXD1 NKTR NPR3 OAT OLA1 P4HA2 PEBP1 PGD PIK3CG POFUT2 PREP PRPF31 PSMC5 PUF60 RAB8A RAD51C RBL1 RBM39 RPS10 RPS16 RPS18 SDHC SEC61A1 SELENOF SERBP1 SKIC8 SLC25A4 SLC38A10 SNAP91 SNRPF SNRPG STIP1 STOML2 SULT2B1 TIMM8B TLX1 TMBIM6 TPP1 TSC2 UBQLN1
Column: pnas.2322203121.sd15.xlsx-Sheet1-Unnamed_194

Genes (89): AGER ANXA1 AP1S1 ATOH8 AURKB AVPI1 BCL3 BMP1 CCND2 CDC20 CDC34 CDC42 CDK2AP2 COL1A2 COX6A1 COX8A CST11 CTSD CYB5R3 DAPP1 ECHS1 ECM1 ELOVL7 ESPN EVI5 EZR FAM3C FMOD FUS GATA1 GNAI2 GTF3C6 GYG1 H3C1 HINT2 HMOX1 HSPD1 HTATIP2 IDH2 IER2 IER3 IFI30 JAKMIP1 KIFBP LARP7 LGALS3 LTF LTK LYAR LYPLA2 MSRB1 MTRF1 NDUFA8 NDUFAF3 NDUFB7 NMT1 NPTX1 NREP NXT1 PCSK1N PDCD5 PGM2 PGRMC1 PIK3R1 PRDX6 PRKAB1 RAN RBBP7 RBL2 RCN1 RPL37 RPS26 RSL1D1 RUVBL2 SDHA SH3GLB1 SLC25A4 SOD1 SPARC TAPBP TCEAL8 TGFB3 THOC3 TLX2 TMEM256 TMPRSS2 TSPAN13 TXN ZFP36L1
Column: pnas.2322203121.sd15.xlsx-Sheet1-Unnamed_195

Genes (87): ABCF2 ACTR3 ANAPC11 ATP1A1 CCND1 CD53 CMTM7 COL1A1 COL20A1 COPS9 COX14 COX5B COX7A2 COX8A CST3 CYRIB CYSTM1 DUSP2 DYNC1I2 EIF4A3 ETV4 FABP5 FN1 FNBP1 FOLR2 GATA2 GLUD1 GRB14 GRINA H2AZ2 H3C2 HIGD1A HOXB1 HSP90B1 IFI27 KAT2B KCTD10 KDELR2 LITAF LRRC46 MAB21L1 MAP2K2 MED10 MED24 MKRN1 MYL4 NAP1L1 NAV2 NDUFA11 NDUFA2 NDUFB9 NENF NODAL NOLC1 NOP53 NOS2 NPY1R PAN2 PHGDH PIK3R2 PRKAB2 PSMA7 PTMA PURA RAD9A RANGAP1 RAP1A RPL19 RPL21 RPL34 RPS29 SELENOS SERF2 SLC19A1 SLC1A5 SLC7A11 SNRPF SPCS1 SPDEF SYNE4 TMEM238 TNFAIP3 TNFRSF1B TPI1 TRPV4 UBA52 VDAC1
Column: pnas.2322203121.sd15.xlsx-Sheet1-Unnamed_196

Paper: PMC11252802 (part 10 of 16)
